Source: Rummagene, which extracts columns of genes from supplementary tables. Genes are given as human symbols even where the study used another organism, and not in the table's order.

Genes (5): CD4, IL6, CTLA4, CD8A, TNF
Column: GHFBB-17-2-132.nxml-Table_1-Display_Name

Paper: PMC11234494
